Paper: PMC13696502
Gene lists read by software from the paper's tables and supplementary files (Rummagene). Names were converted to human gene symbols, whatever the organism studied; row order is not kept.

Column: Table_1.xlsx-Sup_Table1-Unnamed_1
Genes (14): ACADS, ACOX2, ACSS2, CDYL, CREBBP, DLD, ECHS1, FLT4, GCDH, HDAC7, KAT2A, PKM, SIRT7, SLC7A2

Column: Table_1.xlsx-Sup_Table1-Unnamed_2
Genes (5): ACOX1, EP300, HDAC3, MLLT3, YEATS2

Column: Table_1.xlsx-Sup_Table4-Unnamed_1
Genes (20): AGR2, CA12, CARD10, CDH1, CLDN4, EPCAM, KLF5, KRT18, LLGL2, MECOM, MYO5C, PAEP, SDC4, SERINC2, SHROOM3, SOX17, SPINT1, TACSTD2, TM4SF1, TSPAN15

Column: Table_1.xlsx-Sup_Table4-Unnamed_2
Genes (40): ACSL5, AQP3, ASRGL1, CA12, CAPS, CARD10, CLDN3, CLDN4, CLDN7, DDR1, ELF3, GABRP, GCNT2, GPRC5C, KRT18, KRT8, LLGL2, MECOM, MGST1, MT1F, MT1G, MYO5C, PTPRF, RASSF7, RIMKLB, SDC4, SERINC2, SLC40A1, SLPI, SPINT1, SPINT2, ST6GALNAC1, TACSTD2, TM4SF1, TMC4, TMEM101, TOM1L1, TSPAN1, TSPAN15, WFDC2

Column: Table_1.xlsx-Sup_Table4-Unnamed_3
Genes (18): AGR2, CA12, CARD10, CASZ1, CLDN10, DLX5, DMKN, FXYD3, GCNT2, GPX3, HOXB6, ICA1, MECOM, MUC1, PTPRF, RDH10, SDC4, SPINT2

Column: Table_1.xlsx-Sup_Table4-Unnamed_4
Genes (16): AGR2, CA12, CDH1, DDR1, DSP, ELF3, KLF5, KRT18, MECOM, MYO5C, SDC4, SERINC2, SPINT1, ST6GALNAC1, TACSTD2, TMC4

Column: Table_1.xlsx-Sup_Table5-scTenifoldKnk_Result
Genes (255): ABCC3, ACSL5, ACTN4, ADGRF1, AGPAT5, AHNAK, AHR, AKAP13, ALCAM, AMIGO2, ANG, ANXA1, ANXA2, ANXA4, APLP2, AQP3, ARG2, ARHGAP29, ARID5B, ARRDC3, ATL3, ATOH8, ATP5MK, ATP6V1A, B4GALNT3, BACE2, BICD1, BNIP3, BTG2, C12orf75, C2CD4A, C2CD4B, C4BPA, CAPG, CAPZA2, CARHSP1, CAST, CD24, CD44, CD55, CD9, CDC42EP5, CDH1, CLDN3, CLDN4, CLDN7, CLIC1, CLIC4, CP, CPM, CRIP1, CTNNAL1, CTTNBP2NL, CYB5B, CYP3A5, DCPS, DDR1, DDX52, DEGS2, DEPP1, DEPTOR, DHRS3, DIAPH1, DNAJB1, DSP, DSTN, DUSP1, DYNLT3, EEA1, EFNA1, EIF4E3, ELF3, ELK4, EMID1, EMP2, EPB41L2, EPHX1, EPS8, EPS8L2, ERBB3, ERO1A, ETHE1, ETS2, EZR, FAM177A1, FAM3C, FCHO2, FGD4, FKBP5, FOSL2, FOXO1, FTH1, FXYD3, GABARAPL1, GABRP, GADD45A, GBP2, GCNT3, GLUL, GNAI1, GNG5, GPR160, GPRC5C, GPX1, GPX3, GRAMD1C, GRAMD2B, GRN, H1-2, H2AC6, H4C3, HNF1B, HNMT, HOXB6, HSPA1B, HTATIP2, ID4, IDO1, IGFBP7, IL1R1, IL20RA, IL6ST, IMPA2, IQGAP1, IRX3, ISG20, ITGB8, IVNS1ABP, JPT1, JPT2, JUP, KIAA1217, KLF5, KLF6, KRT7, KTN1, LBR, LDHA, LGALS3, LLGL2, LMO7, LRRC75A, MAL2, MAOA, MAP1LC3A, MAP3K5, MED24, MET, MICOS13, MITF, MUC16, MVP, MYH9, MYL12A, MYO9A, MYOF, NAA50, NABP1, NDRG1, NIBAN2, NTN4, NUPR1, PAX8, PDK4, PERP, PGR, PHYHIPL, PLAAT3, PLP2, PPP2R5A, PRRG4, PRXL2A, PYCARD, RAB11A, RAB9A, RANBP2, RASD1, RESF1, RHPN2, RIMKLB, RIOK3, RNF19A, RPS6KA5, RXFP1, S100A10, S100A11, S100A13, SCGB3A1, SCNN1A, SDC4, SDCBP2, SECISBP2L, SELENOS, SEPHS2, SERINC5, SERPING1, SESTD1, SFN, SGK1, SH2D4A, SH3BGRL3, SLC15A1, SLC16A3, SLC1A1, SLC34A2, SLC40A1, SLC44A1, SLC44A4, SLC60A1, SLC6A6, SLCO4A1, SLK, SLPI, SOD2, SPDEF, SPINT1, SRD5A3, ST6GAL1, SYNE2, TAGLN2, TC2N, TCIM, TGIF1, TJP1, TM4SF1, TMBIM1, TMC5, TMEM245, TMEM45B, TMPRSS4, TNFAIP2, TNFSF10, TOB1, TRAK2, TSPAN1, TSPAN12, TSPAN15, TSPO, TUBA1A, TUBA4A, TUBB4B, TXNIP, TYMP, UBC, USP47, VAMP8, VAT1, VEGFA, VIM, VMP1, VPS13C, WFDC2, YWHAH, ZBTB20, ZFP36L2
